Paper: PMC12538780 (part 3 of 3)
Gene lists read by software from the paper's tables and supplementary files (Rummagene). Names were converted to human gene symbols, whatever the organism studied; row order is not kept.

Column: 12967_2025_7135_MOESM3_ESM.xlsx-Cluster_8-gene_names
Genes (792): RPS18, LGALS3, HINT1, SSR3, EEF1G, RPS21, ACBD3, DYNC1LI1, TNFSF13, PLEC, NME2, SNAPC1, TNFRSF6B, LAT, NDUFV2, PTMS, HLA-DPB1, ATP6V1A, NDUFA1, ELOC, IFITM3, HLA-DMA, CXCL3, PSME2, RPS8, LTAP1, MORF4L2, MRPL20, ATF3, GTF2A2, RPSA, ODC1, C1QB, DRAM2, GNPTAB, AOAH, PIN1, RPL27, PPDPF, UQCR11, TAGLN2, RHEB, KHSRP, EID1, NEDD8, FYN, C5AR1, IGSF6, COMMD6, MTA2, LYZ, EGR1, NUCKS1, LRRFIP1, PLTP, MRPL51, TIMM10, ATP5F1A, HPRT1, AP2M1, ARL5B, ERH, HM13, ANKRD28, NIBAN2, HLA-E, RPL19, VIM, MRPS27, VTI1B, EIF1AX, HSP90AB1, LMNA, ZC3H15, HNRNPC, FAM107B, TMEM176B, KTN1, S100A11, FOXP1, GLRX3, TIMP1, RPS12, RRAD, KLF6, IL10, RPL29, EIF2S3, EMP3, EFTUD2, UQCC2, ATP5MG, SLC15A3, SPP1, SLC40A1, PHB1, MYO1E, ARF6, SNX10, PPIG, ATP5F1D, MYDGF, NAIP, METAP2, NDUFA6, ZNF331, ADSS2, MRPL41, CCL3, NDUFS6, ANXA1, MRPL12, NDUFS8, HIF1A, TPM4, THRAP3, SF1, AK5, MAFB, FAM133B, RPL11, ARL6IP5, PCLAF, EIF5A, FCGRT, COL27A1, MTHFD2, HDLBP, MRPL3, RPS24, LYPLA1, RPL23A, PSMA7, RPL14, PRXL2C, MEF2C, LY96, BDP1, COX6B1, FAM20C, MSR1, RAB13, TKT, DNM1L, CD83, RPL24, HNRNPH1, SNRPC, BTF3, ARPC4, H2AZ2, KGD4, RPL7, EEF2, ACTN1, TMSB4X, DEK, ITGB1, SIGLEC15, PDAP1, IMPDH2, DOCK5, HCST, H3-3B, SAT1, PFDN5, PYCARD, SLC16A10, TOMM22, ARL6IP1, CPVL, YWHAZ, MAP4K4, RPL36AL, MAP7D1, TUBB, RAB5IF, UQCRH, POMP, FUCA1, TBCA, LAP3, SOD2, SUCNR1, SFPQ, VDAC1, RPS11, CDYL, NOP56, TOR1AIP2, RPS27, PDCD5, SRSF10, RPS15A, PSMA6, TOMM20, B2M, RPL13A, MS4A7, S100A8, EEF1B2, NOL7, HSPE1, ZFP36, FCGR2A, HNRNPAB, MT-ND5, ALDOA, MRPL11, CALR, RPS25, HLA-DRB1, HNRNPA3, HDAC2, IARS1, BTG2, CFD, COPS9, RGS10, HCFC1R1, PAPSS1, C1QBP, ATP5F1B, FOLR2, MTHFR, RPS29, IMP3, RPL18A, EMP1, IFITM2, CTNNBIP1, UBAP2L, MITF, PPP1R14B, RPL22, STAT1, GPR34, BIRC3, MRPS16, PAFAH1B2, ACTR2, HSP90B1, EEF1D, RNF145, DYNLL1, BIRC6, EIF5, MMP14, CDC123, UBE2W, SHTN1, NAP1L1, TPI1, PSMD7, MS4A6A, NDUFS3, EZR, PABPC1, PLP2, HSP90AA1, RPS10, KDELR2, KRT14, PFKP, MYL12A, MRPS21, EIF3J, COX4I1, ITGA5, RPS27A, LGALS1, HMGN1, NAA50, CD109, PGAM1, RAB10, RPL8, MT-ND2, GNL3, CCL4, COX7B, CSTB, ACTG1, NUCLEOLIN, ADGRE5, CTNNA1, SHOC2, PILRA, PTPN22, LIPA, FABP5, GNB4, RPL3, RPLP0, ATP6V1C1, BRD7, PNP, SERPINB1, NDUFB9, AURKAIP1, PARK7, CAPZA1, RPS28, IL18, SNRPG, C1orf21, ENPP2, HNRNPA0, ROMO1, RAP1B, UFM1, RPS16, RBM8A, NDUFB10, PTPN12, TIMP2, GAS6, SPEN, PARM1, RPS6, KPNB1, MICOS13, CTSS, PSMA5, CCT8, RPL38, CTSC, DNAJB11, SSRP1, MT-ND6, PA2G4, HNRNPK, G3BP1, RNPS1, TIAL1, NDUFB7, TNFRSF11A, CLEC10A, NDUFB1, BNIP3L, RPL23, CD84, RGS1, KCNN4, CLEC4A, EIF3B, TFRC, RHOA, COL6A3, RPL6, CEBPD, UQCRB, RPLP1, MT-CO3, SERBP1, ATP13A3, RWDD1, CCL3L1, IPO7, CALM1, MT-ND4, USP10, NPC2, GDI2, COX8A, LSM4, SPHK1, LGALS2, MT-ND4L, NFATC1, PTMA, BAG1, MIF, LITAF, DCXR, ITM2B, KHDRBS1, SRM, SELENOP, CYCS, BOLA3, NACA, GSTO1, RPS9, PCBP1, CTSB, MZT2B, RPL26, COX7A2, MPC2, EIF4H, RACK1, DNAJC7, SWAP70, GAPDH, RPL36A, ALKBH5, RPS2, H4C3, PKM, HNRNPA1, CKLF, MT-CO1, APEX1, HNRNPR, RPL10A, CPEB4, CTNNB1, YBX3, HLA-DPA1, ATP6V1G1, NAMPT, FLNA, NAA10, TMEM176A, CFLAR, ATP5MC3, CYBB, MT-CO2, EIF2S2, LETM1, MGAT4A, TET2, GSPT1, EVI2A, RPL9, CCT3, YWHAG, STMN1, DSTN, MS4A4A, RPS7, RPL7A, C1QA, RAN, GOLIM4, HLA-C, TUBA1B, RPS14, TXNRD1, TSPO, CKB, HLA-B, ACADVL, CXCR4, TOMM6, ATP5MF, SNU13, ERO1A, VDAC2, ADAM19, NFATC2IP, COX7A2L, RPS17, FRMD4B, CAVIN3, PABPC4, RPL35, SPAG9, ABL2, PSMD9, COX5A, RPL13, RPL37, CTSK, MRC1, AMD1, PPIA, BSG, CST3, YWHAE, TFDP1, COXFA4L3, CD163, CD74, TUBA1C, P4HB, SLC43A3, COL6A1, PNRC1, RALA, CISD3, EEF1A1, FCGR3A, F13A1, TMA7, TXNIP, UBE2D2, NUDC, RSL1D1, RASGEF1B, PTTG1IP, SRP14, PTGDS, CDC42, TMED3, ANKH, MRPS15, RPS4X, UBL5, CSNK1A1, RPL5, SET, PSMD12, SNRPE, EIF3M, TNFSF13B, TUBA1A, RPL28, RPL27A, TBL1XR1, ATP6V0C, S100A9, CHCHD10, GOLGA4, ATP1B1, RAB31, PRDX6, FOS, MRPL23, SLC25A11, VAMP5, CORO1C, RPL4, FCER1G, SLC9B2, PTBP1, RPL34, TOMM5, HNRNPA2B1, PABPN1, UBE2V1, PPP3CA, GRPEL1, MNDA, HSPA9, PUF60, UQCRQ, PHPT1, CXCL8, ATP6V0B, UBC, MYADM, MPDU1, CCL18, RPL32, NOP58, RGS2, FNDC3B, RPS27L, CDC42SE1, RPLP2, HLA-DQB1, RPS19, RGCC, HMGN2, STMP1, RPS20, HLA-DRB5, ADAM8, PAK2, SSNA1, HSPD1, RANBP1, ATP5MK, RPL35A, EIF4EBP1, PAPSS2, ATP2B4, CXCL2, CCNI, SLC38A1, MGST3, CHP1, RPL21, CD14, GTF3A, SLIRP, RPL36, YBX1, CD99, SLC39A8, FAM120A, HLA-DQA2, HLA-DRA, EIF5B, PHACTR1, CTSH, A2M, SLC16A7, ATP5PB, GPI, PSAP, S100A4, GLUD1, RPS5, SERPINA1, FCGR1A, DUSP2, RPS3, NINJ1, MRPL18, CD44, NUFIP2, ADA2, LRRC75A, FPR1, MT-ATP8, SAMSN1, ENO1, NRP2, METTL26, CYBA, JUNB, IL7R, STT3B, OST4, MTSS1, MRPS6, SQOR, AREG, PRELID1, HSPA8, TCIRG1, PAPOLA, FKBP1A, ANTXR2, RPL37A, DDX21, MDFIC, FCGR2B, NOLC1, TXNDC17, INSIG1, SLCO2B1, DUSP1, AHNAK, MMP9, RPL41, GADD45GIP1, TXNL4A, UBTD1, CCL4L2, RNASE6, CDV3, CD93, LIMS1, GADD45B, GCSH, LDHB, SLC25A3, HDGF, ATR, NUS1, CD302, TMA16, CNOT1, UBE2I, TPM3, PDE4DIP, ATP5MJ, CIAO2A, TIMM13, RPS23, MGST1, MRPS34, SRSF2, EIF4G2, RAB2A, EIF4G1, ABHD2, CBLB, H3-3A, CHCHD2, SELENOT, CRIP1, MMP19, CSDE1, JDP2, CBX3, SEC11A, PDE4B, CAST, H2AZ1, RNASET2, MARCKS, SDC4, CANX, HLA-A, CCDC88A, ATP5MC2, JAML, ATP5ME, HMGB1, HTRA3, FOSL2, SLC20A1, BCL2A1, SLC25A5, HLA-DMB, HSPH1, FBL, PCBP2, GNS, C1QC, MAF, RPL12, ATP6V0E1, ARPC2, EIF4B, LGMN, HMGA1, SRP72, FTL, LDHA, SOX4, GPR68, PLAUR, RNF10, HIGD2A, CAPN2, WDR1, RPS3A, TIAM1, TNFAIP2, FTH1, COX7C, LAIR1, NPM1, SH3BGRL3, AIF1, ACTB, ATP6V0D2, TGFBI, C1orf56, RPS26, NFKBIZ, ACO2, EIF3F, ITGAV, COL6A2, PRKDC, OXR1, ARL6IP4, RAB7A, RPL17, PHLDA1, RPS15, RBM3, RPL39, FILIP1L, IL1B, RPL31, ACP5, RPS13, EIF3K, ANPEP, IER2, PTGES3, DAB2, TXN, SRGN, UBA52, RPL15, PTGS2, TXN2, ANXA2, ILF2, MRPL57, SLC25A6, PLSCR1, GMFG, OSTC, IER3, ATP6V1F, EFHD2, MED15, FDCSP, BZW1, S100A10, SPARC, CXCL16, RARS1, RTN3, EIF3G, GNA13, PRDM1, HLA-DQA1, ALYREF, DGKI, UQCRC2, MRFAP1

Column: 12967_2025_7135_MOESM3_ESM.xlsx-Cluster_8-Gene
Genes (782): HM13, PA2G4, UBL5, NEDD8, DDX21, SLC16A7, IL7R, CHP1, RPL22, CD302, EZR, NFATC1, PNP, ATP5PB, EIF3G, MTHFD2, SHOC2, AMD1, RPS28, ANKH, UQCRC2, PTBP1, DAB2, MS4A6A, COX7A2L, CST3, PABPC4, HSPH1, RPL7, CTNNB1, NDUFA1, ACTG1, HNRNPK, SNX10, RPL36, HSPA9, ANTXR2, LETM1, CCL4L2, CDC42SE1, HSP90AA1, COX5A, NDUFB7, LITAF, PTPN22, FTH1, GPR68, LY96, FOSL2, RPS16, GAS6, MZT2B, SLC16A10, FILIP1L, CAPZA1, ACTN1, EIF4G1, RPL41, GOLIM4, EIF4B, PSMD9, EIF5, UFM1, YWHAE, SPP1, MPC2, UBA52, HMGA1, RPL15, BSG, MARCKS, RPL32, CDC42, HSPA8, YWHAG, LIMS1, PHPT1, APEX1, RPL7A, FNDC3B, MNDA, UQCRB, SH3BGRL3, RHEB, ACTR2, POMP, MRPL20, EEF1B2, PRDX6, ATP1B1, TMEM176A, HLA-E, NOP56, TPM3, MYL12A, RNPS1, SERPINA1, SOX4, COX7A2, MS4A4A, FDCSP, CTSS, CFD, PLTP, MGAT4A, PHLDA1, TET2, RPL14, HMGB1, PHB1, RPL26, TAGLN2, RACK1, GADD45GIP1, HCFC1R1, JAML, ACADVL, DYNC1LI1, ARL6IP4, KTN1, FUCA1, FAM120A, TNFSF13, HLA-DMB, FAM133B, CAPN2, COL6A3, TOR1AIP2, MRPS16, C1QC, ATP13A3, GADD45B, CCT8, RPL18A, ATP5MC3, MAP4K4, UQCRH, PILRA, IFITM2, RALA, HNRNPR, NUDC, TIAL1, NAA50, RPS6, CXCL3, EEF1G, EEF1A1, CANX, RPS3, RAB5IF, NDUFA6, IL1B, OXR1, VDAC1, AHNAK, HLA-DQA2, CEBPD, PTPN12, VIM, IL18, NDUFB9, GCSH, HLA-DRB1, CKB, PDE4DIP, RPS5, TKT, ACP5, DCXR, TMA7, FCGR3A, BTG2, CSDE1, RAB31, IFITM3, ADAM8, MRPL3, EIF1AX, TXNIP, ADA2, PTMS, CSTB, PSMA7, METAP2, SNRPG, PFDN5, A2M, RPS26, NAP1L1, TSPO, FOXP1, RPS21, H3-3B, BNIP3L, ATP6V1A, FCGR1A, GPR34, MYADM, MAF, EIF3K, TXN2, RRAD, PTTG1IP, CNOT1, MICOS13, RPS25, CCL4, ATR, PAPSS1, DOCK5, PLAUR, HINT1, ATP5F1A, HNRNPA2B1, EIF5B, MTA2, RPL17, CDV3, CFLAR, RPLP0, VDAC2, STT3B, IER3, CDYL, RPL39, AREG, CD109, UBE2W, NFATC2IP, CTSB, SLC40A1, HLA-B, RGCC, RBM3, CORO1C, LDHB, GNPTAB, HNRNPA1, FTL, CTSH, SDC4, ADSS2, BZW1, DYNLL1, CALR, CISD3, YBX3, TNFRSF6B, TIMM10, MS4A7, FLNA, RPL10A, ITGB1, CDC123, COX7B, S100A8, RGS1, CTNNBIP1, SIGLEC15, H2AZ2, RPS27A, COX4I1, PTGES3, HNRNPA0, ACO2, RGS2, G3BP1, WDR1, AOAH, HLA-A, SLC43A3, SRSF2, FAM107B, BOLA3, RAB2A, MRPL51, CD99, RPS29, AIF1, ITGA5, PARK7, RPS24, TUBA1A, PPP3CA, HCST, TIMP1, FBL, RSL1D1, PDAP1, PTMA, MYDGF, MITF, EIF4G2, LDHA, RNASE6, MGST3, ARF6, CCL18, DNAJC7, EIF4EBP1, RPS7, S100A4, EIF3J, FPR1, SLC25A3, RPLP2, SERPINB1, RPL36AL, COX6B1, EMP3, CXCL16, MGST1, RPS15A, SLC25A11, RPS13, RPL5, PYCARD, NFKBIZ, DGKI, PSMD12, COMMD6, RNF10, EVI2A, RPL23A, RPS8, EID1, EEF2, IL10, TFRC, SSR3, TXNL4A, NINJ1, PSMA6, PTGDS, SRM, ARPC2, RPL12, BCL2A1, ATP6V1C1, ERH, MORF4L2, ACBD3, RTN3, H3-3A, HNRNPH1, RPS18, JDP2, MRPL12, C1QB, MRPS6, NDUFV2, PCBP2, CYBB, MTHFR, C1QA, MRPL18, HSPE1, GTF2A2, NME2, S100A11, MYO1E, TBCA, RPL24, HLA-DRA, GPI, SSRP1, PSME2, AP2M1, RPL37A, SAT1, LAT, GAPDH, MRPS21, LIPA, NPM1, TNFAIP2, GSPT1, LAP3, HLA-DPA1, IER2, KRT14, S100A9, SRGN, RPL13, RPS10, PLSCR1, MPDU1, FCER1G, BTF3, SEC11A, DUSP1, PPDPF, SSNA1, BIRC6, RPL34, CLEC4A, CCT3, PAPOLA, EIF3F, FKBP1A, SLC39A8, SPAG9, ATP5MJ, RWDD1, RPS17, DNM1L, PABPC1, HLA-DQB1, MMP9, TIMP2, THRAP3, LRRFIP1, NUS1, PPIA, ERO1A, RPL19, CD44, PABPN1, CD74, RPL35A, CCNI, RPS27L, IPO7, CALM1, TMEM176B, C5AR1, CTNNA1, RPS15, SPARC, HDGF, LTAP1, TXN, NIBAN2, CRIP1, COL6A2, GLUD1, AK5, TFDP1, DRAM2, SFPQ, HDLBP, HPRT1, CBLB, C1orf21, LGALS1, IMPDH2, ENPP2, RAB13, PNRC1, SARS1, NOL7, PARM1, HTRA3, RPL29, ATP5MC2, SLC25A5, YWHAZ, EIF4H, PCLAF, HSP90AB1, CPEB4, RPL38, GNB4, MEF2C, ELOC, FYN, RPL35, NDUFS6, CBX3, RPL4, ATP5F1D, LYZ, TMA16, ILF2, COX7C, RPSA, FCGR2B, RPL27A, RAB7A, GSTO1, GNL3, SHTN1, SNAPC1, NDUFB1, COL6A1, RPS12, GOLGA4, HMGN2, CIAO2A, GMFG, SLC15A3, CKLF, MRPL23, NPC2, CD84, OSTC, MRPS34, HNRNPA3, SAMSN1, MSR1, BAG1, C1orf56, RBM8A, RPLP1, NAA10, HMGN1, CD14, NRP2, TBL1XR1, NUFIP2, NOP58, CYCS, H4C3, RPS20, F13A1, MDFIC, CAVIN3, EGR1, KHDRBS1, SELENOP, KHSRP, RAN, SRSF10, SNRPE, CPVL, NAIP, MRPS27, RPS27, MTSS1, YBX1, SLC38A1, NDUFS8, HSP90B1, DSTN, KLF6, HSPD1, EIF3B, PLP2, SNRPC, BDP1, ROMO1, MMP14, HLA-DPB1, KDELR2, UBE2V1, SUCNR1, LAIR1, KPNB1, GNA13, SPHK1, RNF145, ADAM19, ATP5MF, HIGD2A, HIF1A, MRPS15, CLEC10A, SLC9B2, HLA-DMA, LRRC75A, SPEN, STMN1, CD163, FRMD4B, RPS14, LGALS2, NDUFB10, TUBB, CHCHD10, TOMM6, GRPEL1, RPS3A, TUBA1C, RHOA, RANBP1, RPS9, TUBA1B, ALYREF, FAM20C, SELENOT, FOLR2, RPL9, IMP3, ABL2, TMED3, SLCO2B1, PAFAH1B2, KCNN4, ADGRE5, CCL3L3, CXCL2, PAK2, PRDM1, RPS11, RPS4X, H2AZ1, RPL28, UBE2I, HLA-C, PRXL2C, ZNF331, ATP6V0E1, MIF, SRP14, TGFBI, PHACTR1, MED15, ATP6V0C, TIAM1, TXNRD1, CSNK1A1, STMP1, EIF2S2, ENO1, RPS19, CCDC88A, RPL8, COL27A1, UQCRQ, RPL3, FABP5, ARL6IP1, ZC3H15, LSM4, PGAM1, PCBP1, RARS1, TNFSF13B, PDCD5, MAFB, LGALS3, RAB10, UBTD1, PLEC, MMP19, RPL21, LYPLA1, ATP2B4, AURKAIP1, CXCL8, SQOR, MRPL41, DUSP2, GNS, ABHD2, ANKRD28, HDAC2, COX8A, TOMM22, FCGRT, FOS, TOMM5, ATP6V1F, ARL5B, CYBA, SET, ARPC4, PRELID1, RPL11, ATF3, PUF60, RPL37, ALDOA, TNFRSF11A, METTL26, BIRC3, NACA, NDUFS3, CTSC, NAMPT, NOLC1, GDI2, COPS9, SWAP70, ARL6IP5, EIF2S3, MRPL11, UQCR11, GTF3A, PFKP, ANPEP, RGS10, HLA-DRB5, PSMA5, ATP5MG, ATP6V0B, PPP1R14B, PKM, SRP72, S100A10, UBAP2L, RPL6, PAPSS2, DNAJB11, CCL3, ATP6V0D2, TPI1, EFTUD2, NUCKS1, PSMD7, CTSK, PDE4B, TCIRG1, UBE2D2, P4HB, STAT1, VAMP5, PIN1, B2M, ANXA1, TIMM13, RPL13A, IGSF6, NUCLEOLIN, RPL36A, SNU13, EIF3M, RAP1B, EFHD2, EIF5A, MRPL57, CD93, ITM2B, EEF1D, CD83, C1QBP, CHCHD2, RPL27, ZFP36, TOMM20, RPS2, ODC1, MRFAP1, KGD4, ATP5F1B, UBC, MRC1, COXFA4L3, RNASET2, SLIRP, HNRNPC, RPL31, PSAP, PTGS2, PRKDC, OST4, LMNA, RASGEF1B, BRD7, INSIG1, HNRNPAB, ATP6V1G1, PPIG, ITGAV, TMSB4X, VTI1B, ACTB, ANXA2, ATP5ME, HLA-DQA1, JUNB, ALKBH5, SF1, CXCR4, FCGR2A, RPL23, TXNDC17, SLC25A6, ATP5MK, GLRX3, SERBP1, IARS1, LGMN, RPS23, USP10, EMP1, SLC20A1, UQCC2, MAP7D1, TPM4, DEK

Column: 12967_2025_7135_MOESM3_ESM.xlsx-Cluster_9-gene_names
Genes (635): AP1S2, SSR1, FNBP1, KDELR3, ANXA5, RPS4X, CYC1, AOAH, SOD2, ECM1, VEGFA, TLR4, DMXL2, SLC25A3, CHMP4B, HLA-C, NCKAP1L, IFI27, PGK1, OLFML2B, CCL3, TPP1, IL10RA, HADHA, TMBIM4, FOLR2, FOSL2, EEF1G, FDCSP, DUSP2, ATF3, ATF5, SLC16A10, ATP6V0C, ARL4C, RPS21, CXCR4, SMAP2, NR4A3, SNRPG, SNX2, IGFBP2, MGP, RPL23A, IGFBP4, DHRS7, IGFBP7, ARHGAP4, TMEM176A, CLEC10A, GON4L, LHFPL6, RPL12, EMP3, NPDC1, MIDN, RPS16, GNAI2, MT2A, GNAI3, LILRB2, RPS27A, RPL28, RND3, TCF25, RHCG, FCGR2A, HLA-DRB1, YBX3, CAVIN1, CCT3, EIF4A1, CLTC, SPARC, SPRR3, MT-ND4L, RPL21, UQCR10, MLF2, COL6A2, HERPUD1, KCTD12, ZFP36L2, JMJD1C, MAP3K2, ATP6V1A, IL4I1, CCL4, GADD45B, FCGR3A, TFPI, PSMC5, MAF, PPT1, IL32, CALML3, COL3A1, PSAP, CMTM6, NCF4, EDF1, SH2B3, SSR3, SMARCA5, BIRC3, ITGB2, S100A13, HNRNPK, IL7R, SOX18, LMCD1, NFE2L2, CTSS, PCOLCE, UBL5, NAMPT, SLPI, CCNL1, HNRNPA3, PLAUR, HNRNPAB, PARP1, FCN1, COX7A2L, RPL4, HMOX1, CHCHD10, MACROH2A1, ADRM1, PDIA6, CD59, OAZ1, FOSB, RPS20, VIM, SNX3, FBLN2, IGFBP5, SPRR2A, OTUD1, AIF1, ID1, ZEB2, PLA2G7, TTYH3, DEPP1, GNAQ, FAM133B, ANXA2, SF3B1, IL18, BNIP3L, S100A9, RPS26, MT-CYB, MRPL20, VAMP8, ADIPOR1, TPM3, OSBPL8, NPM1, CD99, RSL24D1, PYURF, TOMM20, ANXA1, UCP2, RPS11, NUPR1, MMP2, APOE, SRSF5, EIF4A3, MTIF3, CREBL2, PHPT1, CTSZ, CLU, EIF3A, ADAP2, RAMP3, IL1RN, CD47, CDC42, CCL14, HDLBP, DEK, RPL6, KLF6, IQGAP1, CASP1, SERPINA1, CALR, RPL30, FTL, EMP1, NME2, GRB2, CCT6A, TGFBI, SPRR1B, CYRIA, RPL37A, MAFB, CLEC2B, NFKBIA, ATRAID, TCIM, BZW1, TPT1, TUBA1A, NRP2, CLTA, HCLS1, RPL10, ARL6IP5, TRMT112, CYBB, RAB31, CD163, GIMAP7, SRGN, ZFP36L1, KIF5B, UBXN1, SAMSN1, LCP1, LACTB, DSTN, MT-ND5, BLCAP, RNASE6, ERH, CPVL, MYL12A, GDI2, PTGS2, TACSTD2, BCL2A1, C1orf56, EPB41L3, SPARCL1, PABPC4, RPL38, MGAT1, RPL7, ATP5F1B, LAP3, ID3, CTSB, HLA-DPB1, FOS, SRSF9, UQCRH, CCDC85B, IL1B, ZFP36, MGST2, CYTIP, A2M, LSM7, LAPTM5, SELENOM, PAK2, PFN1, BRI3, SPTBN1, FOXN3, LAPTM4A, FABP5, RPS23, JTB, ARL5B, MT-ND3, NDUFB2, COL18A1, TNFAIP3, MT-ATP6, ATP13A3, TMED2, HIF1A, RPL14, GUK1, RPS24, RNF130, C5AR1, CEBPB, LAMTOR2, PRMT1, IQGAP2, SEC61B, PNRC1, SLC25A5, RTN4, CCL4L2, DAB2, SAMHD1, REL, CAV1, MYL9, SERP1, CLEC4E, S100A16, C6orf62, SAA1, MTLN, MEF2C, RPL11, CCL3L1, C1QB, RPL35, PRMT9, LAIR2, IGSF6, SPI1, TUBA1B, ADAMDEC1, CYFIP1, SLCO2B1, SYNE2, PLXDC2, MT1E, CHD1, MTX2, RPS12, PAXX, SNRPE, MT-ATP8, SPRR2F, RPL27, ACTR3, GRN, MYL12B, ARHGAP18, MT-ND1, TPM2, NUCB1, NET1, SUMO3, HLA-A, SS18L2, JAML, EREG, NDUFB11, CSF2RA, PFKFB3, ELOC, UBC, CAVIN3, MTPN, SKP1, OCIAD1, ZFAND5, LYZ, CD37, N4BP2L2, EGR1, PIM3, MS4A7, CCDC88A, PSMA6, SPRR2D, GNB2, ASAH1, DCN, CAST, MYADM, C1S, EIF3I, RPL7A, C1R, IER2, S100A8, CSF1R, RPL37, CXCL1, PLAT, PSMB8, MAN2B1, CLDN5, CTSD, RPL29, LAIR1, TOP1, NOP53, AKR1B1, RPS13, RNF149, RPS18, CALM2, B2M, JAK1, SFRP2, BIRC2, RGS10, ACKR1, ANKRD28, RPL9, MFSD1, RPS10, CANX, CHMP1B, DUSP1, TGFBR2, NNMT, CD84, ZNF331, KRT14, NFKBIZ, ARL2, NAP1L1, H3-3A, TACO1, TSC22D1, SNRPB, SLC8A1, PLEK, FSTL1, ARPC1B, MNDA, PABPC1, ARPC2, LACC1, CRABP1, LY6E, LGALS2, S100A11, GAPDH, RGL1, FGL2, RANBP2, ATP6AP1, MPEG1, SOD1, PTGES3, GNG11, RGS1, CAPG, SEMA4A, HLA-DQA1, HNRNPD, HBB, CCL2, NIPBL, GRINA, CCL21, COL6A3, CNPY2, CXCL2, RPL23, HMGN1, PCBP1, IER3, HLA-DOA, YWHAZ, CXCL14, HSBP1, SSB, CXCL13, HSPA1B, LST1, SPCS1, DBI, RHOG, CBX3, EIF4A2, SAT1, NDUFB4, PLXNC1, KDM6B, COX6A1, SYK, CTHRC1, VASP, CXCL3, DDOST, PPIF, NFKB1, EIF3L, NR4A2, WIPF1, SUMO2, ATP1B3, AHNAK, KRT19, STAB1, COX8A, FPR1, TJP1, CD34, ARID5B, NENF, HLA-DRA, COTL1, OSTF1, SNX6, ST8SIA4, EFHD2, PERP, DHX36, TNFRSF14, QKI, PTGDS, SLIRP, GNAS, CSDE1, ADIRF, SNCG, RALA, UNC93B1, CD14, METRNL, COL1A2, HLA-E, AKAP13, NDUFA9, COL15A1, ATP6V0D1, MT-ND4, CCN2, RBM39, PHLDA1, EMP2, TMEM256, CD44, CFB, FNIP2, TSPAN7, THY1, PLEKHO1, GK, PHACTR1, TKT, SLC43A2, TSC22D3, GPR183, IFITM3, ATP2B1, MOB4, HNRNPU, FCER1G, CREG1, IL6R, FNTA, FTH1, MRPL33, ARHGAP30, RGS16, ESD, APCDD1, MT-CO3, COL1A1, TLN1, HLA-DMB, CALM3, KRT13, PA2G4, FBLN1, IFI30, TMBIM6, PSMA4, PRR13, BMP2K, TRAM1, EIF5A, CEP170, DNASE1L3, BST2, RNASE1, PSMD7, RPL22, EIF5B, RPS2, ODAM, TNFAIP8, ADGRL4, JUND, HSP90B1, CCDC80, SLC15A3, PRCP, BLVRA, SF1, NDUFB5, HCK, VCAN, HLA-DRB5, SELENOS, SARAF, PRDX3, HLA-DPA1, IFT25, ALDH2, HLA-F, SSBP1, GPX4, ODAPH, KRT6A, PRDX2, TMEM50A, PTTG1IP, FYB1, RILPL2, RACK1, TM4SF1, LITAF, HSPB1, S100A6, MAT2A, LAMB3, EIF4G2, PPA1, ACTR2, ATOX1, HSP90AA1, COX7A2, HNRNPH1, FERMT3, ATP6V0B, ABRACL, BASP1, GNB1, LYN, CD83, NOSTRIN, CD53, LUM, IFITM2, PTPRC, SELENOP, CALM1, MRPL51, CD24, RARRES2, MS4A6A

Column: 12967_2025_7135_MOESM3_ESM.xlsx-Cluster_9-Gene
Genes (623): CAV1, MRPL51, RPS16, TPP1, CTSB, ATP13A3, RPL28, RPL7A, TTYH3, RPS11, PABPC4, CXCL2, EIF3L, HSPB1, LMCD1, CSDE1, SUMO2, RPL4, MOB4, IL6R, PLAT, TCF25, MMP2, MT1E, LCP1, HLA-DPA1, IL18, REL, ID3, LAPTM4A, FAM133B, IER3, KRT19, ATP2B1, LAMTOR2, NFKB1, RPL6, CREBL2, MTLN, DHRS7, FCGR2A, FOSL2, GRN, RTN4, SPRR2D, COL1A1, MAF, CD14, TGFBI, ZFAND5, FOLR2, ARHGAP4, RAB31, DMXL2, CCDC88A, RPS27A, NUCB1, ODAPH, COX7A2, ANXA1, CHMP4B, ARL5B, CXCL13, EFHD2, BRI3, HNRNPAB, PARP1, ATP5F1B, COL6A2, SERPINA1, RPL35, TOMM20, GNAS, RHOG, CYTIP, TPM3, TPT1, LILRB2, NDUFB5, TJP1, EMP3, ADRM1, ATP6AP1, IFITM2, CAVIN1, SNRPB, SNRPE, EIF5A, NUPR1, SLC16A10, PPA1, HSP90B1, RPL21, TMBIM6, MLF2, PA2G4, ESD, DBI, NFKBIA, ODAM, NENF, COX8A, FDCSP, SSB, CCL3, N4BP2L2, OSTF1, MTPN, LACTB, RPS24, CTSD, SPCS1, RNF130, SOX18, SPRR1B, TACSTD2, CD83, SPRR3, ID1, LAMB3, OCIAD1, COL15A1, BLVRA, PAK2, S100A13, MEF2C, SLC8A1, EIF5B, CHCHD10, CPVL, SMAP2, UCP2, GRINA, CCN2, CXCL1, HLA-DRB1, HLA-DMB, FTL, PCOLCE, FOSB, SEMA4A, CALM2, SNRPG, IGFBP7, NPM1, CLTC, IQGAP2, COL6A3, RPL7, RGS1, HSPA1B, H3-3A, SOD1, B2M, SH2B3, UBXN1, CCL21, RPS23, SAMSN1, FPR1, FGL2, RANBP2, DEPP1, CTSZ, PPT1, JUND, RPL9, CD99, CCL3L3, PRCP, RPL29, SNX2, SELENOP, RPS26, PSMA6, SSR3, CASP1, HNRNPH1, MT2A, CCNL1, SLC25A5, CLU, DDOST, UQCR10, TNFAIP3, MAT2A, LYN, RNASE6, SF3B1, NAP1L1, SARAF, MAFB, NOP53, MRPL20, STAB1, MPEG1, EPB41L3, CD24, GNAI3, SLC25A3, COTL1, RPS21, PIM3, TACO1, RHCG, FCER1G, TPM2, CD163, RPS18, UQCRH, ARL2, RAMP3, DEK, GPR183, AKR1B1, WIPF1, SLC43A2, HMOX1, ALDH2, CALML3, RNF149, ATP6V1A, UNC93B1, VCAN, SLIRP, PRDX3, EIF3A, NR4A3, CD44, PRMT1, GADD45B, SF1, KRT14, CALM1, ANXA5, TGFBR2, MAN2B1, KRT13, MGP, ARID5B, ECM1, AIF1, TOP1, BASP1, CAPG, DHX36, EEF1G, BIRC2, OAZ1, EIF4A3, ADAP2, LSM7, FSTL1, SAMHD1, CD37, KRT6A, CXCL3, CCL14, KIF5B, CMTM6, HDLBP, HLA-E, S100A16, GRB2, CTHRC1, ADAMDEC1, ATP6V0C, COL1A2, HBB, A2M, IGFBP2, SPRR2F, ATP6V0D1, CALR, FNBP1, CNPY2, FTH1, TUBA1A, SAT1, GUK1, ERH, TMEM50A, METRNL, CLDN5, IFI27, ZFP36, PLXNC1, CTSS, MRPL33, KLF6, APOE, CLEC10A, HSP90AA1, FNIP2, PSMB8, VIM, C6orf62, IGSF6, CXCR4, NOSTRIN, RPL12, ADGRL4, GDI2, CALM3, TNFRSF14, NRP2, SAA1, SRGN, CCDC80, CSF1R, GIMAP7, PTGDS, SKP1, ARL6IP5, BMP2K, CRABP1, TNFAIP8, GK, IGFBP4, PYURF, SFRP2, PSAP, ATF3, PLXDC2, RPL30, PLEK, CD84, C1S, RGS16, C5AR1, HLA-F, EREG, CD34, NPDC1, FABP5, NFE2L2, RPL22, LAIR2, PHACTR1, GNAI2, CANX, PRMT9, PNRC1, S100A8, LST1, ATP1B3, HLA-DRA, IL10RA, FERMT3, DNASE1L3, CCL2, HIF1A, CEP170, ZFP36L1, PLA2G7, PERP, CSF2RA, NME2, DUSP1, ABRACL, COL3A1, RPL11, NDUFB2, SLPI, ARL4C, ADIRF, LAP3, ATP6V0B, OTUD1, TRMT112, HADHA, RILPL2, EGR1, PLEKHO1, LAPTM5, YWHAZ, PTGS2, MS4A6A, MGST2, KDM6B, DSTN, ACKR1, MAP3K2, SPI1, LAIR1, C1orf56, TRAM1, HCLS1, ZEB2, HERPUD1, RALA, SELENOS, ATOX1, LYZ, IER2, CHMP1B, COX6A1, RPS4X, VASP, HSBP1, OLFML2B, ACTR2, THY1, PHLDA1, TCIM, TMEM256, SSBP1, LHFPL6, MACROH2A1, TLR4, NAMPT, SYNE2, PRDX2, ATF5, FOXN3, QKI, MYADM, SPTBN1, RPS2, IL7R, SSR1, EIF4G2, CREG1, PFN1, ARHGAP30, IFT25, IL4I1, IGFBP5, RGS10, BIRC3, MGAT1, VAMP8, ASAH1, RNASE1, EIF4A1, GNB1, RND3, SPRR2A, MTIF3, DCN, TUBA1B, HNRNPA3, TMEM176A, LITAF, LGALS2, NIPBL, HCK, PHPT1, NNMT, EIF4A2, GNB2, JMJD1C, IFITM3, CLTA, SS18L2, MYL12A, ADIPOR1, CLEC2B, TM4SF1, PSMC5, RPL14, ELOC, ZFP36L2, SUMO3, GNG11, MS4A7, PCBP1, SRSF9, CCT3, CYFIP1, CYRIA, UBC, RPS10, PTPRC, CCDC85B, FBLN2, TFPI, CXCL14, MNDA, MYL9, YBX3, RPL37A, PTTG1IP, ATRAID, CCL4L2, AKAP13, KDELR3, RBM39, BZW1, PDIA6, TSC22D1, GON4L, SNX6, SRSF5, HLA-DOA, SPARCL1, IL32, NET1, PPIF, APCDD1, CLEC4E, ZNF331, FCGR3A, BCL2A1, RPL23, COX7A2L, RPL10, ANXA2, MTX2, RARRES2, EMP2, RPS12, C1R, SELENOM, GPX4, BNIP3L, HNRNPK, UBL5, CCT6A, JAML, LY6E, TSC22D3, NCF4, PFKFB3, ARHGAP18, KCTD12, COL18A1, RGL1, MYL12B, AP1S2, RPL23A, CFB, HLA-C, S100A9, HMGN1, PTGES3, SLCO2B1, PABPC1, S100A6, RPL27, GAPDH, JAK1, ANKRD28, TLN1, RPL38, OSBPL8, FYB1, IL1B, TKT, FNTA, CD59, ST8SIA4, LUM, PGK1, HLA-DPB1, CAVIN3, NDUFA9, MIDN, FOS, GNAQ, EDF1, BST2, ARPC2, TMBIM4, TSPAN7, PRR13, FBLN1, SPARC, LACC1, NFKBIZ, CYBB, S100A11, AHNAK, CCL4, CBX3, SNX3, DUSP2, C1QB, IFI30, CDC42, EIF3I, NR4A2, PSMA4, SMARCA5, TMED2, PSMD7, ITGB2, FCN1, JTB, IQGAP1, RPS13, CD53, IL1RN, NDUFB4, HLA-A, RSL24D1, EMP1, CYC1, NDUFB11, CEBPB, BLCAP, ARPC1B, RPS20, HNRNPD, PLAUR, RACK1, VEGFA, DAB2, SEC61B, CD47, NCKAP1L, SYK, AOAH, RPL37, CHD1, MFSD1, HLA-DQA1, SNCG, ACTR3, SERP1, HNRNPU, HLA-DRB5, SLC15A3

Column: 12967_2025_7135_MOESM4_ESM.xlsx-Common_genes-clusters_2-Unnamed_6
Genes (43): ACTR2, SCAF11, CALM2, AKR1A1, LGALS3, CEBPB, FAM120A, PRDX1, F13A1, TMED10, LAMP1, HSP90AA1, RPS27L, HNRNPA2B1, CAST, HNRNPU, PGD, HSP90AB1, CAPZB, CREG1, TALDO1, PAPSS2, GLUD1, RDX, WASF2, YBX3, CLTA, ATP6V1G1, EIF4G2, HSPA8, KLF4, ANXA5, SNX2, BCAP31, H2AJ, CAPG, CCR1, IQGAP2, ITM2B, IER2, CTSC, CCDC88A, ARL6IP1
